Paper: PMC4002480 (part 4 of 5)
Gene lists read by software from the paper's tables and supplementary files (Rummagene). Names were converted to human gene symbols, whatever the organism studied; row order is not kept.

Column: pone.0095987.s002.xlsx-NOER_E2_Regulated_Genes-Down_Regulated_with_Estrogen
Genes (1593): AAAS, AAMP, AARS2, ABCA7, ABCC10, ABCC9, ABHD10, ABHD11, ABHD14B, ABHD16B, ABHD17B, ABL2, ACAD9, ACBD4, ACD, ACOT7, ACSF3, ACTG2, ACTR1B, ACVR1B, ACVR2A, ADAMTS1, ADAMTS10, ADAMTS2, ADAMTS5, ADAMTS6, ADAMTS7, ADAMTSL1, ADGRA2, ADM, ADNP2, ADORA2B, ADPRS, ADRA2A, ADRB2, AEBP1, AEBP2, AFTPH, AGBL3, AGFG2, AGRN, AGTR1, AHR, AIP, AKAP17A, AKIP1, AKIRIN1, AKR1A1, AKT1S1, ALDH16A1, ALDOA, ALG12, ALS2, ALX1, AMACR, AMER1, AMIGO2, AMPD2, ANKRD34A, ANKRD37, ANKRD50, ANKRD52, ANKS3, ANTXR2, ANXA1, AP1G2, AP2A1, AP2A2, AP4M1, AP5B1, AP5S1, AP5Z1, APBA3, APBB3, APEH, APEX2, APLP1, APRT, ARAP1, AREG, ARF1, ARHGAP29, ARHGAP31, ARHGEF1, ARHGEF40, ARID5B, ARL14, ARL4A, ARL4D, ARL5B, ARMC6, ARMCX1, ARMCX2, ARMCX5, ARPC4, ARR3, ARRDC4, ARSJ, ASB1, ASL, ASPHD2, ASPSCR1, ASTE1, ASXL1, ATF3, ATF5, ATF6B, ATF7IP, ATP10A, ATP10D, ATP13A1, ATP5F1D, ATXN2, ATXN7, ATXN7L2, AURKB, AUTS2, B3GALNT2, B3GALT2, B3GALT6, B4GALT2, B4GALT7, BACH1, BAG2, BAMBI, BARD1, BATF3, BAX, BAZ2A, BBC3, BBS12, BCAP31, BCAR3, BCKDK, BCL7B, BCS1L, BDNF, BET1L, BHLHE22, BICD1, BMP4, BRD10, BRD4, BRPF1, BRPF3, BTBD3, BTG1, BTG2, BYSL, C11orf68, C11orf87, C12orf57, C19orf47, C1GALT1, C21orf58, C21orf91, C2CD2L, C2orf69, C3orf38, C3orf52, C6orf136, C6orf141, C6orf47, C8orf48, CABYR, CACNB1, CAD, CADM4, CALCOCO1, CAMK1, CARMIL2, CAVIN2, CAVIN3, CBLB, CBR1, CBR3, CC2D1A, CC2D1B, CCDC106, CCDC112, CCDC117, CCDC120, CCDC121, CCDC137, CCDC181, CCDC22, CCDC71, CCDC71L, CCDC8, CCDC9, CCL2, CCN1, CCN2, CCND3, CCNG2, CCNL1, CCS, CD200, CD274, CD320, CDAN1, CDC14A, CDC37L1, CDC42EP2, CDH10, CDH6, CDIPT, CDK10, CDK16, CDK6, CDKL5, CDKN1A, CDKN2A, CDKN2B, CDR2, CEBPD, CEMIP2, CENPC, CENPL, CENPM, CENPO, CEP152, CEP164, CEP170, CEP295, CEP85L, CERCAM, CES3, CHAMP1, CHD1, CHD4, CHIC2, CHID1, CHLSN, CHMP6, CHPF2, CHST14, CIAO2B, CIAO3, CIC, CILK1, CITED2, CLDN1, CLDN11, CLDN12, CLDN14, CLIP3, CLK2, CLPB, CLSTN3, CMTR2, CNKSR3, CNN1, CNOT12, CNOT3, CNPPD1, CNPY3, CNRIP1, CNTNAP1, CNTROB, COASY, COL1A2, COL3A1, COL5A1, COL5A3, COL6A1, COL6A2, COMT, COPE, COPS7A, COQ4, CORO1B, CPEB2, CPSF1, CPSF4, CPT2, CRAT, CREB1, CREBZF, CSNK1G2, CSNK2B, CSTF1, CTAGE1, CTBP1, CTC1, CTH, CTTNBP2NL, CUL7, CUTA, CWC22, CXCL1, CXCL12, CXCL8, CXXC1, CYB561A3, CYB561D1, CYBC1, CYC1, CYP4F11, CYREN, CYTH2, DAB2, DACT1, DAGLB, DAPK3, DBF4B, DBNL, DCAF15, DCAF17, DCBLD1, DCLK1, DCLRE1B, DCP2, DCUN1D3, DDIT3, DDIT4L, DDRGK1, DDX20, DDX28, DDX31, DDX39A, DDX3X, DDX54, DDX59, DEDD2, DENND4B, DEPDC7, DGCR8, DHRS13, DHRS2, DHX30, DHX34, DIO2, DIPK2A, DKK1, DKK2, DLC1, DLG4, DMTF1, DMWD, DNAH3, DNAJB12, DNAJB4, DNAJB9, DNM1, DNM3, DOK1, DOP1A, DORIP1, DPM3, DPP3, DRAM1, DRG2, DSE, DSEL, DTX2, DUS1L, DUS3L, DUSP11, DUSP14, DUSP16, DUSP4, DUSP6, DVL2, DXO, DYRK1B, DYRK2, DZIP1L, E2F3, E2F4, E2F7, E2F8, ECH1, ECSIT, EDA2R, EDN1, EEF1D, EFEMP2, EFNB2, EGR1, EHD3, EIF3G, EIF4EBP1, ELAC2, ELK1, ELL2, ELOVL1, ELOVL4, EMC10, EML2, EMP3, ENAM, ENC1, EPC2, EPN1, ERAL1, ERBB3, ERCC2, EREG, ERF, ESM1, ESR1, ETAA1, ETV5, EVA1A, EXO1, EXO5, EXPH5, F2RL2, FAAP100, FADD, FAM110B, FAM111A, FAM111B, FAM117A, FAM120C, FAM131A, FAM171B, FAM193B, FAM53C, FAM76A, FAM76B, FANCF, FANCM, FAP, FARSA, FAS, FASTK, FASTKD4, FBLN2, FBXL12, FBXL14, FBXL19, FBXL2, FBXL5, FBXO11, FBXO30, FBXO46, FBXO5, FBXW7, FDXR, FEM1B, FERMT2, FGF1, FGF2, FGF20, FGF5, FGFR1OP2, FHIP1B, FHL3, FICD, FIGN, FILIP1, FILIP1L, FIZ1, FKBP2, FKRP, FLRT2, FLRT3, FMN2, FNIP2, FOS, FOXD1, FOXG1, FOXJ2, FOXN2, FRMD4B, FRMD6, FRS2, FRS3, FST, FURIN, FXR2, FXYD5, FZD1, FZD2, FZD4, FZD7, FZD8, FZR1, G6PC3, GAA, GABBR1, GADD45A, GADD45GIP1, GALE, GALK1, GALNT13, GAMT, GAN, GANAB, GAS1, GBP3, GBP5, GCLC, GCNT1, GCSAM, GDF15, GDF6, GDNF, GEMIN4, GET3, GGA1, GGT7, GHDC, GIPC1, GLCCI1, GLMP, GLUL, GLYCTK, GMNC, GMPPB, GNAI1, GNAS, GNE, GOPC, GORAB, GPAA1, GPANK1, GPN2, GPR176, GPR85, GPR87, GPX1, GRAMD2B, GRIN2D, GRK6, GRPR, GSK3A, GSS, GSTK1, GSTZ1, GTF2B, GTF2E1, GTF2H4, GTF3C5, GTPBP2, GTPBP6, GYS1, H1-2, H2AC6, H2BC11, H2BC12, H3C4, H3C6, HAND2, HAS2, HBEGF, HCFC1, HDAC5, HDAC7, HDAC9, HEATR6, HECA, HECTD3, HEMK2, HERPUD1, HEY1, HGS, HHEX, HHIP, HINFP, HIPK3, HIRIP3, HIVEP1, HIVEP2, HLA-B, HLX, HMGA2, HMGCR, HMGCS1, HNRNPDL, HOMER1, HOXA1, HOXB2, HOXC6, HPS6, HROB, HSF2, HSPA1A, HSPA1B, HSPBP1, HTR1B, HTR1D, HTRA2, ID1, ID4, IER2, IER5, IFIT2, IFNE, IFNGR2, IFRD1, IGFBP3, IGSF8, IKBKE, IKZF2, IL15, IL18, IL1B, IL33R, IL6, IL7R, INAFM1, INCENP, ING1, ING2, ING3, INHBA, INO80D, INO80E, INPP5D, INSIG1, INTS5, INTS6, IPMK, IPO4, IQCC, IRAK2, IRF2BP1, IRGM, IRS1, ISOC2, ITGA5, ITPA, ITPRID2, ITPRIPL2, IVNS1ABP, JAG1, JMJD1C, JMJD4, JOSD2, JRKL, JUN, KANSL2, KAT2A, KAT5, KAT7, KAT8, KATNB1, KBTBD2, KBTBD6, KBTBD7, KBTBD8, KCNE4, KCNJ2, KCNJ8, KCNN2, KDM3A, KDM6A, KDM6B, KDR, KDSR, KIAA1217, KIAA1586, KIFC1, KIFC3, KIRREL1, KITLG, KLC2, KLF14, KLF2, KLF5, KLF6, KLHL15, KLHL28, KLHL9, KMT2E, KRT34, KRTAP1-5, KTI12, KXD1, L1CAM, LAMTOR2, LARP6, LAYN, LCA5, LCMT2, LDLR, LDLRAD4, LDOC1, LEMD3, LHX9, LIG3, LIG4, LIMD2, LIMK2, LIN54, LIPT2, LIX1L, LMF2, LMNA, LMO4, LOC728392, LONP1, LPAR6, LPCAT4, LPIN2, LRATD2, LRCH4, LRIF1, LRIG3, LRP1, LRRC4C, LRRC8C, LRRTM2, LSM10, LSM14B, LTBP4, LURAP1L, LUZP1, LYPD1, LYPLA2, LYSMD1, LYSMD3, LZTR1, MAB21L1, MAB21L2, MACF1, MACIR, MAD1L1, MAEA, MALT1, MAMSTR, MAN1B1, MAN2B1, MAP1A, MAP1S, MAP2K3, MAP3K1, MAP3K12, MAP3K6, MAPK12, MAST2, MAST4, MAU2, MAZ, MBD3, MBIP, MBLAC2, MBOAT7, MC4R, MCL1, MCM9, MCPH1, MCRS1, MECOM, MED12, MED12L, MED15, MED16, MED17, MED22, MEGF8, MEN1, MEPCE, MEST, MEX3B, MEX3C, MFHAS1, MGA, MGRN1, MICA, MICU3, MIER1, MIER2, MIIP, MIMS1, MIS12, MKX, MLX, MMP19, MMP3, MMS19, MOGS, MOK, MON1B, MOSPD2, MOV10, MPP3, MPP7, MRM1, MRPL23, MRPL41, MRPL53, MRTFA, MSANTD3, MSANTD4, MSC, MSL2, MSMO1, MTAP, MTG1, MTMR11, MTMR4, MTX1, MUL1, MUS81, MUTYH, MVD, MVK, MVP, MYBBP1A, MYCT1, MYLIP, MYO19, MYO1C, MYOCD, MYORG, MZF1, N4BP1, NAA38, NAA60, NAB1, NABP1, NADK, NAGK, NAGLU, NAGPA, NAP1L3, NAP1L5, NAPA, NAT10, NAT14, NCAPH2, NCDN, NCLN, NCOA7, NDEL1, NDST2, NDUFA11, NDUFA13, NDUFA3, NDUFAF3, NDUFB11, NDUFB7, NECTIN3, NECTIN4, NEDD1, NFATC4, NFE2L2, NFKB1, NFKBIL1, NFKBIZ, NFXL1, NFYA, NFYC, NIT1, NLE1, NLK, NLRC5, NLRP10, NMD3, NME2, NME4, NOB1, NOC4L, NOCT, NOG, NOP53, NPAS1, NPAT, NPRL3, NR1H2, NR2C2AP, NR2F1, NR2F2, NR4A2, NRBF2, NRDE2, NRG1, NRM, NRSN2, NT5C, NTF4, NUAK2, NUDT11, NUDT22, OBSL1, OCLN, OGDH, OLR1, ORAI2, OSBPL5, OSGIN2, OSR1, OTUD1, OVCA2, OXLD1, OXTR, P2RX4, P3H1, P3H3, P4HB, PABIR1, PABPC1L, PABPC4L, PACS1, PAGR1, PAK3, PALB2, PALM2AKAP2, PANK1, PAPOLG, PAPPA, PARP8, PARVB, PATZ1, PBX2, PC, PCBP4, PCDH10, PCDH18, PCDH9, PCDHGA10, PCDHGA9, PCDHGB3, PCDHGB5, PCDHGB7, PCGF2, PCLO, PCOLCE, PCSK9, PDCD1LG2, PDCD7, PDE4B, PDE4D, PDE4DIP, PEG10, PELI3, PELP1, PEX12, PEX16, PEX5, PFAS, PFKL, PGBD1, PGLS, PGM2L1, PHETA2, PHF1, PHF12, PHF13, PHF23, PHF3, PHLDA1, PHLPP1, PIAS4, PICK1, PIGO, PIGQ, PIGT, PIK3CD, PIK3CG, PIK3R1, PIN1, PIP4P1, PIP4P2, PITX2, PLAG1, PLAUR, PLBD2, PLCXD2, PLEKHG4, PLEKHJ1, PLEKHM1, PLEKHM2, PLK2, PLPP3, PLPP4, PLPP6, PLTP, PNP, PNRC1, POFUT4, POGZ, POLD1, POLD2, POLG, POLL, POLM, POLR1H, POLR3D, POLR3H, POM121, POMGNT2, POSTN, PPIL2, PPM1D, PPP1R12C, PPP1R15A, PPP1R15B, PPP1R35, PPP2R5B, PPRC1, PRAG1, PRDM4, PRDM8, PREX1, PRKAR1B, PRPF40B, PRR12, PRR14L, PRR15, PRR22, PRRG1, PRSS35, PRX, PTBP1, PTCH1, PTGER4, PTGES2, PTGS2, PTHLH, PTOV1, PTPN12, PTPN21, PTPN23, PTPRC, PTX3, PUF60, PUM3, PURG, PWP2, PYCR1, PYCR2, PYCR3, PYGO2, QRFPR, QSOX1, QTRT1, RAB11B, RAB23, RAB30, RAB33B, RAB9A, RABAC1, RABEP2, RABGGTA, RAD23A, RAD51D, RANBP3, RAP2B, RAPGEF2, RARG, RASA1, RASGEF1B, RASSF9, RAVER1, RBCK1, RBM10, RBM14, RBM15B, RBM19, RBMXL1, RCAN1, RCL1, RCN3, RECQL4, RECQL5, REL, RELA, RELB, RELL2, RESF1, REST, REXO1, RFX1, RFX7, RGMB, RGS2, RGS4, RGS5, RHBDD2, RHBDD3, RHOBTB1, RHOBTB2, RHOG, RIMKLB, RIN2, RIOK2, RIPK2, RLIG1, RNASEH2A, RNASEH2C, RND3, RNF111, RNF122, RNF123, RNF144B, RNF145, RNF146, RNF169, RNF182, RNF187, RNF25, RNF26, RNF38, RNF41, RNH1, RNMT, ROBO3, RPAP1, RPL13, RPL8, RPRD2, RPS6KA4, RPTOR, RRAD, RRP1, RRP12, RRP7A, RRP8, RSBN1, RSBN1L, RSF1, RSRC2, RTKN, RTL5, RTL8C, RTN1, RUBCN, RUNDC1, RUNX1, RUNX1T1, RUNX2, RUSF1, S1PR1, SAC3D1, SACK1H, SALL2, SAMD1, SAMD9, SAMTOR, SAP30, SARS2, SART1, SASH1, SAV1, SC5D, SCAF1, SCAMP2, SCAMP3, SCAND1, SCAND3, SCAP, SCUBE3, SCYL3, SERPINB2, SERPINB8, SERPINH1, SERTAD1, SERTAD3, SERTAD4, SESN1, SESN2, SETD1A, SETMAR, SF3A2, SFI1, SGSM2, SGSM3, SGTB, SH2B1, SH3BGRL2, SH3RF1, SHARPIN, SHISA3, SHKBP1, SHOC2, SHOX2, SIGMAR1, SIM1, SIPA1L3, SIRT6, SLAIN2, SLC12A4, SLC19A1, SLC19A2, SLC22A17, SLC25A10, SLC25A11, SLC25A38, SLC2A3, SLC35A2, SLC35A4, SLC35G2, SLC37A4, SLC38A10, SLC38A2, SLC38A7, SLC39A1, SLC39A13, SLC39A8, SLC3A2, SLC43A3, SLC4A3, SLC52A2, SLC60A2, SLC67A2, SLFN11, SLIT3, SLITRK1, SLITRK3, SLITRK5, SLITRK6, SLX4, SMAD1, SMAP2, SMARCB1, SMARCD1, SMG9, SMIM29, SMTN, SMURF1, SNAPC1, SNUPN, SNX16, SNX18, SOCS2, SOCS6, SOX4, SP4, SPACA6, SPATA31H1, SPICE1, SPIN3, SPINDOC, SPNS1, SPP1, SPRED3, SPRN, SQLE, SRA1, SRCAP, SRGAP2B, SSR4, SSTR1, STARD13, STARD4, STAT2, STIM2, STK17B, STK36, STRN4, STX3, STX4, STX6, SUCO, SUOX, SYDE2, SYMPK, SYNC, SYVN1, SZT2, TAB1, TADA3, TAF10, TAF1A, TAF6, TAF6L, TAGLN, TAGLN3, TAOK2, TARBP2, TBC1D10B, TBC1D17, TBC1D22B, TBC1D25, TBCB, TBCC, TBCCD1, TBCD, TBPL1, TBX18, TCEAL7, TCF25, TCP11L1, TEAD4, TEDC1, TENT5A, TENT5B, TEP1, TET2, TEX264, TFAP2A, TFAP4, TFE3, TFPI2, TGFB1, TGFB1I1, TGFB2, TGFBI, TGFBR2, TGIF1, THAP1, THAP8, THOC5, THSD1, THTPA, THUMPD2, TICRR, TIGD2, TIGD5, TIMM17B, TLCD5, TLE4, TLN1, TLNRD1, TLR4, TM4SF1, TMCC1, TMCC2, TMCO6, TMEFF2, TMEM100, TMEM101, TMEM134, TMEM141, TMEM147, TMEM161A, TMEM170B, TMEM177, TMEM200A, TMEM214, TMEM217, TMEM222, TMEM39B, TMEM41A, TMEM47, TMEM60, TMEM70, TMX4, TNC, TNF, TNFAIP6, TNFAIP8, TNFRSF11B, TNFRSF21, TNFSF18, TNFSF4, TNFSF9, TOMM40, TOPORS, TOR2A, TOR3A, TP53INP1, TRAF2, TRAF7, TRAFD1, TRAM1L1, TRAPPC14, TRAPPC5, TREX1, TRIB1, TRIB2, TRIB3, TRIM21, TRIM27, TRIM38, TRIM39, TRIM41, TRIM45, TRIM56, TRIM59, TRIR, TRNP1, TRO, TRPV2, TSC22D1, TSC22D2, TSHZ3, TSLP, TSPAN4, TSPO, TSPYL2, TSPYL5, TTC39B, TTI2, TTLL4, TTPAL, TUBG1, TUBG2, TUBGCP2, TUFT1, TUT1, TWIST1, TXNIP, TXNRD1, TXNRD2, TYRO3, TYSND1, U2AF2, UBA7, UBASH3B, UBE2C, UBE2M, UBXN1, UBXN11, UBXN6, UCK1, UCKL1, UCP2, UGCG, URB1, USF3, USP19, USP21, USP27X, USP42, USP43, USP51, UTP25, VAC14, VARS1, VASP, VCAM1, VEGFC, VGLL4, VIT, VKORC1, VMP1, VPS37C, VWA5A, WDCP, WDFY2, WDR24, WDR37, WDR4, WDR47, WDR62, WDR81, WDR83, WDR89, WHR1, WNK4, WRAP53, WWP2, XDH, XPC, XRCC1, YARS2, YDJC, YIF1A, YIPF2, YJU2, YJU2B, YPEL4, ZBED11, ZBED5, ZBTB11, ZBTB12, ZBTB14, ZBTB17, ZBTB18, ZBTB2, ZBTB22, ZBTB3, ZBTB34, ZBTB39, ZBTB41, ZBTB45, ZBTB8B, ZC3H10, ZC3H4, ZDBF2, ZDHHC12, ZDHHC16, ZEB1, ZEB2, ZFAND5, ZFHX2, ZFHX4, ZFP28, ZFP30, ZFP36L1, ZFP41, ZFP64, ZFP82, ZFPL1, ZFTA, ZFX, ZFYVE19, ZFYVE27, ZIC1, ZKSCAN7, ZKSCAN8, ZMYM3, ZNF100, ZNF107, ZNF112, ZNF132, ZNF142, ZNF160, ZNF18, ZNF182, ZNF184, ZNF189, ZNF200, ZNF202, ZNF205, ZNF213, ZNF217, ZNF219, ZNF221, ZNF226, ZNF227, ZNF229, ZNF232, ZNF236, ZNF260, ZNF274, ZNF275, ZNF28, ZNF280B, ZNF280C, ZNF281, ZNF283, ZNF300, ZNF319, ZNF322, ZNF324, ZNF324B, ZNF335, ZNF343, ZNF347, ZNF365, ZNF384, ZNF420, ZNF430, ZNF431, ZNF438, ZNF445, ZNF45, ZNF470, ZNF48, ZNF483, ZNF500, ZNF512B, ZNF513, ZNF516, ZNF518B, ZNF526, ZNF540, ZNF548, ZNF549, ZNF561, ZNF562, ZNF566, ZNF574, ZNF579, ZNF582, ZNF583, ZNF593, ZNF607, ZNF608, ZNF619, ZNF623, ZNF641, ZNF646, ZNF654, ZNF668, ZNF670, ZNF678, ZNF687, ZNF689, ZNF691, ZNF695, ZNF697, ZNF699, ZNF701, ZNF707, ZNF71, ZNF772, ZNF773, ZNF780B, ZNF784, ZNF791, ZNF80, ZNF821, ZNF829, ZNF85, ZNF850, ZNF865, ZNFX1, ZSCAN22, ZSCAN25, ZSCAN26, ZSCAN31, ZSWIM4, ZSWIM8, ZXDB, ZYX

Column: pone.0095987.s003.xlsx-Nuclear_ERE-Dependent_E2_Genes-Upregulated_with_Estrogen
Caption: Nuclear ERE-independent, Extra-nuclear were identified. Complete lists for these datasets can be found in **Table S2**  Complete gene lists of the estrogen-regulated genes comprising the 3 modes of ERα action. The “Nuclear ERE-dependent”, “Nuclear ERE-independent” and “Extra-nuclear” estrogen regulated genes are indicated (from Fig. 2C) with the same values as described in Table S1.(XLSX)  Click here for additional data file
Genes (568): ABAT, ABCB9, ABCD1, ABCG2, ABHD17C, ABHD2, ACBD5, ACTR2, ACTR6, ADA, ADAMTS14, ADAMTSL5, ADCK2, ADGRB2, ADGRE2, AHRR, AIRIM, AKAP1, AKAP5, AKR7L, ALAD, ALOXE3, ALPL, ALS2CL, AMZ1, ANKRD18B, ANO7, ANOS1, AP1S3, APOLD1, APPL1, AQP5, ARFGAP3, ARHGEF16, ARHGEF18, ARK2N, ARL1, ARL8B, ASB13, ATF1, ATP13A2, ATP1B1, BAHD1, BCL10, BCL6, BHLHE41, BLOC1S6, BMP1, BNC1, BRCC3, BRMS1, BTNL9, C11orf86, C11orf96, C1QTNF6, C1orf216, C22orf23, C22orf39, C2orf72, C8orf58, C9orf72, CALCOCO2, CAPN7, CASKIN1, CASP7, CBARP, CCDC138, CCN5, CCNC, CCNJL, CCR7, CD1D, CD34, CD83, CDCA4, CDK5, CDKN2D, CDS2, CDT1, CDX2, CENPK, CENPU, CEP104, CEP20, CEP70, CGNL1, CHD7, CHD9, CHPT1, CISH, CLCN4, CLCNKA, CLMP, CLN5, CLN8, COL16A1, CORO6, COX6B2, COX7A2L, CPEB4, CPTP, CRABP2, CRIPT, CRLF1, CSTB, CTRL, CTSZ, CYP1B1, CYP27B1, CYP2S1, CYP51A1, DAPK2, DAXX, DDA1, DDX5, DIRAS1, DIXDC1, DNASE1L2, DOT1L, DPM1, DRAM2, DTX1, DUSP9, DYNLT3, DYRK1A, EBPL, ECEL1, EEF1AKMT3, EHD4, ELAVL3, ELMOD2, ELP5, EMC8, EME2, EML1, EMP2, ENG, ENTPD2, EPB41L1, EPOP, EPS15, ESRRA, FABP3, FAM107B, FAM169A, FAM89B, FBXO34, FCMR, FGF21, FGF8, FGFR1, FHL2, FIGNL2, FKBP4, FLI1, FLYWCH1, FMNL1, FOXA1, FOXE3, FUT4, G0S2, GATA6, GATAD2A, GBA2, GCC1, GCH1, GDPD3, GEM, GFAP, GFI1, GGCT, GGT5, GID4, GID8, GIT2, GLMN, GLRX5, GLUD2, GM2A, GNA13, GORASP1, GPATCH11, GPR157, GPRIN1, GPSM2, GREM1, GRK2, GRK5, GSDMB, GSE1, GTF2H3, GZF1, HACD2, HAMP, HAPSTR1, HAUS3, HEBP2, HES7, HEXIM1, HEYL, HID1, HJURP, HK1, HKDC1, HMGB1, HNRNPH1, HOXA7, HOXC10, HOXC11, HOXD1, HOXD11, HPCAL4, HPS3, HS3ST6, HSP90AB1, HSPA2, IDH3A, IER3IP1, IGLON5, IL11, IL2RB, IQSEC2, IRGQ, IRX3, IRX5, ISCA1, ITGB8, ITPR3, JMJD6, JUNB, JUND, JUP, KCNG3, KCNH3, KCNJ4, KCNN1, KCTD11, KCTD21, KCTD5, KCTD6, KDM2A, KDM2B, KDM7A, KGD4, KIAA1671, KIF5A, KLHL11, KMT5A, LAPTM5, LDB1, LDLRAP1, LGALS4, LIFR, LIMS1, LLGL2, LONRF2, LRRC2, LRRC8E, LY6K, MADD, MAFF, MAFK, MANEAL, MAP2K1, MAP3K9, MAP7D3, MAPK8, MARCKSL1, MAST3, MATN1, MBOAT1, MCRIP2, MDFIC, MED26, MEF2A, MEF2D, MEOX1, MFSD12, MFSD8, MID1IP1, MIER3, MIOX, MITD1, MLLT11, MMP11, MOAP1, MOSPD1, MPIG6B, MSX2, MUC21, MXD1, MYB, MYO18A, MYT1L, MYZAP, NAB2, NAP1L4, NBPF3, NCBP3, NCS1, NFS1, NHLH1, NKAIN1, NKX2-3, NMT2, NODAL, NR0B2, NR1D1, NR4A3, NRIP1, NRP1, NSA2, NUB1, NUFIP2, NXNL2, NXPH4, NXT1, OGFR, ORMDL3, OSBPL9, OSGIN1, OTOF, OTUB2, OTUD7B, OTULINL, OXT, P2RX1, PACSIN3, PAFAH1B2, PALM3, PAPSS2, PBK, PCED1A, PCTP, PDGFRA, PDLIM2, PDPR, PERP, PGAP4, PGBD3, PGLYRP2, PHF10, PHOSPHO1, PI4K2A, PIK3AP1, PIWIL4, PLCD3, PLCL2, PLD2, PLEKHG3, PLIN2, PLK3, PMEPA1, PNMA1, POLR1C, POLR1G, POU2F1, PPM1J, PPP1R16B, PPP1R7, PPTC7, PRDM11, PRDM6, PRELID3B, PRKCE, PRKCH, PRPS1, PRUNE1, PSMC6, PTH1R, PTPRE, PTPRH, PTS, RAB11FIP4, RAB37, RAC2, RAET1G, RAG1, RALA, RALGPS2, RAPGEFL1, RASGRP1, RASL11A, RASL12, RBBP6, RBIS, RBM24, RBP4, RCN2, RHBDL1, RHOF, RIOK3, RMC1, RMND5A, RND1, RNF103, RNF14, RNF152, RNF223, RNF4, RPL5, RPL6, RPRD1A, RPS4X, RPS6, RPS6KL1, RRP9, RSL24D1, S1PR2, S1PR5, SAA1, SACM1L, SAR1B, SAT2, SBNO2, SCAF4, SCARF1, SCN1B, SDHD, SDS, SEH1L, SELENOT, SEMA3B, SEMA4B, SERPINB6, SET, SETD1B, SH2B2, SH2D7, SH3BGRL, SH3BP5, SHC3, SHISA7, SIAH2, SIN3B, SIRPA, SIX4, SLC11A2, SLC16A1, SLC16A6, SLC22A3, SLC25A24, SLC25A37, SLC30A4, SLC35D2, SLC35F6, SLC37A1, SLC37A3, SLC45A1, SLC45A3, SLC7A4, SLC8B1, SLFN5, SMIM10, SMOX, SNAPC2, SNCAIP, SNCB, SNRK, SNRPA1, SNX24, SNX4, SNX9, SORBS3, SOX9, SPECC1, SRC, SREBF1, SRXN1, SSBP3, ST6GALNAC4, STAC, STC2, STING1, STMN3, STMP1, STX16, SUGP1, SUMO1, SYNJ2BP, SYNPO, SYPL1, SYT12, TACR2, TAOK3, TATDN1, TBC1D10A, TBKBP1, TBX3, TCAP, TCFL5, TEF, TEKTIP1, TESK1, TH, THEM4, THRA, TIA1, TIAM1, TICAM1, TIMP3, TJP1, TLCD3A, TLE1, TLR2, TMCC3, TMEM121B, TMEM150A, TMEM200B, TMIE, TMUB1, TNFRSF19, TNIP1, TNK1, TOR1AIP1, TP53BP2, TP53I11, TRAF1, TRAPPC6B, TREH, TRPA1, TRPC6, TSC1, TTC23, TUBB2B, TWF2, UBE2R2, UBE2V2, UBL3, UBL4A, UBTD2, UNC119, UNC93B1, UNKL, UQCC4, USP35, USP7, USPL1, UXS1, VIPR1, VPS26C, VSIG10, WDR43, WDR53, WDR82, WNT16, ZBED4, ZBTB1, ZBTB4, ZBTB43, ZBTB7B, ZC2HC1C, ZCCHC10, ZCCHC2, ZCCHC8, ZKSCAN2, ZNF185, ZNF367, ZNF436, ZNF488, ZNF629, ZNF669, ZNF703, ZNF792, ZNF823, ZNRF1, ZSCAN2, ZYG11A

Column: pone.0095987.s003.xlsx-Nuclear_ERE-Dependent_E2_Genes-Down_Regulated_with_Estrogen
Genes (531): AAAS, AAMP, ABCA7, ABCC9, ABHD14B, ACAD9, ACD, ACTG2, ADAMTS2, ADAMTS7, ADAMTSL1, ADGRA2, ADM, ADORA2B, ADRB2, AEBP1, AGBL3, AGFG2, ALDH16A1, ALX1, AMER1, AMPD2, ANTXR2, ANXA1, AP4M1, APEH, ARAP1, ARHGAP31, ARHGEF40, ARL14, ARL4D, ARR3, ASB1, ASPHD2, ASTE1, ATF7IP, ATP10A, ATP10D, AUTS2, B3GALNT2, B4GALT7, BARD1, BAX, BCAR3, BCKDK, BICD1, BRD4, BRPF1, BTBD3, C11orf68, C12orf57, C1GALT1, C6orf141, C6orf47, CAMK1, CARMIL2, CAVIN2, CBR1, CBR3, CCDC121, CCDC137, CCDC181, CCND3, CD200, CD320, CDC14A, CDH10, CDH6, CDIPT, CDK6, CDKL5, CEMIP2, CENPL, CENPM, CEP170, CEP85L, CES3, CILK1, CLDN11, CLDN14, CLPB, CLSTN3, CNKSR3, CNOT12, CNPPD1, CNTNAP1, COL1A2, COL3A1, COMT, COPS7A, CORO1B, CPSF4, CREB1, CSNK2B, CTBP1, CTH, CXCL12, CYP4F11, DCAF17, DCP2, DCUN1D3, DDX20, DDX54, DGCR8, DHRS13, DKK2, DMTF1, DNAH3, DNM1, DNM3, DOK1, DORIP1, DPM3, DUSP11, DUSP14, DUSP6, DXO, DZIP1L, E2F4, EDA2R, EFNB2, EHD3, EIF4EBP1, ELK1, ELL2, EML2, ENC1, ERAL1, ESM1, ETV5, EVA1A, EXPH5, FAAP100, FAM120C, FAM131A, FAM171B, FAM193B, FAP, FAS, FBLN2, FBXL19, FBXL2, FBXW7, FDXR, FEM1B, FGF1, FGFR1OP2, FHL3, FILIP1, FKRP, FLRT3, FOXD1, FOXJ2, FRMD4B, FRS3, FURIN, FXYD5, FZD2, FZD7, GABBR1, GALNT13, GAMT, GAN, GANAB, GCLC, GDF6, GDNF, GEMIN4, GET3, GLUL, GMNC, GMPPB, GOPC, GPR87, GPX1, GSS, GSTK1, GTF3C5, GYS1, H2BC11, H2BC12, HAND2, HBEGF, HDAC5, HDAC7, HHEX, HHIP, HIPK3, HIRIP3, HIVEP2, HLA-B, HLX, HMGA2, HOMER1, HOXA1, HOXB2, HOXC6, HSPA1B, HTR1D, IER2, IER5, IGSF8, IL33R, IL6, ING2, INO80D, INPP5D, IPO4, IRAK2, IRGM, ITGA5, ITPRIPL2, IVNS1ABP, JMJD1C, KANSL2, KAT2A, KAT8, KATNB1, KCNE4, KCNJ2, KCNN2, KDM6A, KDR, KDSR, KIAA1217, KIAA1586, KIRREL1, KLF14, KLF2, KLHL9, KMT2E, KRT34, KXD1, L1CAM, LDLRAD4, LDOC1, LIG3, LIMD2, LIMK2, LIPT2, LMF2, LMNA, LOC728392, LONP1, LPCAT4, LRRTM2, LSM10, LUZP1, LYPLA2, LYSMD1, MAB21L1, MACF1, MACIR, MAEA, MAN1B1, MAP1A, MAP2K3, MAP3K6, MAST4, MAU2, MECOM, MED15, MED22, MEST, MGA, MICA, MICU3, MMP3, MMS19, MOV10, MPP7, MRPL23, MRTFA, MSANTD3, MSL2, MSMO1, MTAP, MTMR4, MVK, MYBBP1A, MYCT1, MYOCD, MYORG, NAA38, NAGPA, NAP1L5, NAPA, NAT10, NCLN, NCOA7, NDEL1, NDUFA11, NDUFA13, NDUFA3, NDUFAF3, NDUFB11, NDUFB7, NEDD1, NFYC, NLE1, NMD3, NME4, NOC4L, NR4A2, NTF4, NUAK2, NUDT11, OGDH, OLR1, ORAI2, OSR1, OVCA2, OXLD1, OXTR, P3H1, PACS1, PAK3, PALM2AKAP2, PAPPA, PARVB, PC, PCBP4, PCDH10, PCDHGA10, PCDHGB3, PCDHGB7, PCLO, PCOLCE, PCSK9, PDCD1LG2, PEG10, PFKL, PGM2L1, PHF12, PHF3, PIK3CD, PLAG1, PLBD2, PLEKHG4, PLEKHM2, PLPP3, PLPP4, PLTP, PNP, POLD2, POLM, POM121, POSTN, PPM1D, PPP1R15B, PREX1, PRKAR1B, PRPF40B, PRRG1, PRSS35, PTCH1, PTGES2, PTPN12, PUM3, PYCR1, PYCR3, QRFPR, RAB23, RAB33B, RABAC1, RAD51D, RAPGEF2, RASA1, RASGEF1B, RAVER1, RBCK1, RBM14, RFX7, RGS5, RHOBTB2, RIMKLB, RIN2, RNASEH2A, RNASEH2C, RNF169, RNF187, RNF38, RNMT, RPTOR, RRAD, RRP1, RRP7A, RSF1, RTL5, RTL8C, RTN1, RUBCN, RUNDC1, RUNX1T1, RUNX2, SAC3D1, SAMD9, SAP30, SART1, SASH1, SCAMP3, SCAND1, SCAP, SCUBE3, SERPINH1, SETMAR, SGTB, SH3BGRL2, SHOX2, SIPA1L3, SLAIN2, SLC19A2, SLC25A11, SLC25A38, SLC39A13, SLC39A8, SLC60A2, SLFN11, SLIT3, SLITRK1, SLITRK3, SLITRK6, SMARCD1, SMG9, SMTN, SNX18, SPICE1, SPP1, SPRN, SQLE, SRGAP2B, SSR4, STX4, STX6, SUCO, SYMPK, SYVN1, TADA3, TAGLN3, TBCB, TBCCD1, TBCD, TCEAL7, TEAD4, TENT5B, TFAP4, TFPI2, TGFBI, TGFBR2, TGIF1, THAP8, THTPA, THUMPD2, TIGD2, TMCC1, TMEFF2, TMEM100, TMEM141, TMEM147, TMEM161A, TMEM170B, TMEM60, TMX4, TNC, TNF, TNFAIP6, TNFRSF21, TNFSF18, TRAF7, TRAFD1, TREX1, TRIB1, TRIM21, TRIM56, TRIM59, TRPV2, TSHZ3, TSPO, TSPYL5, TTC39B, TTPAL, TUFT1, TYRO3, UBASH3B, UBXN6, UCK1, UCKL1, UGCG, URB1, USP27X, USP51, VGLL4, VIT, VWA5A, WDFY2, WDR37, WDR4, WDR83, WHR1, XDH, YARS2, ZBED5, ZBTB2, ZBTB8B, ZEB1, ZEB2, ZFAND5, ZFP28, ZFP30, ZFP36L1, ZFP41, ZKSCAN8, ZNF107, ZNF160, ZNF213, ZNF226, ZNF275, ZNF280C, ZNF319, ZNF420, ZNF483, ZNF516, ZNF518B, ZNF593, ZNF608, ZNF623, ZNF697, ZNF780B, ZSCAN22, ZSCAN25, ZSCAN31

Column: pone.0095987.s003.xlsx-Nuclear_ERE-Independe_E2_Genes-Upregulated_with_Estrogen
Genes (835): A4GALT, ABHD5, ABLIM3, ABTB2, ACADSB, ACER2, ACER3, ACKR3, ACSL1, ACSS1, ACTA1, ADAMTS15, ADARB1, ADGRG1, ADGRG5, ADM2, ADORA2A, ADRA2B, ADRA2C, AFF1, AGAP3, AGPAT2, AGPAT4, AHDC1, AHNAK2, AIF1L, AKAP8, AKNA, ALAS1, ALDH1A3, ALDH3A2, ALKBH5, ALPG, ALPP, ALX4, AMMECR1, AMOTL1, AMOTL2, AMPD3, ANGPTL2, ANGPTL4, ANKRD13A, ANKRD33B, ANKRD63, ANKZF1, ANXA9, APLN, APOL6, AQP1, AQP3, ARC, ARF6, ARHGAP40, ARHGEF10L, ARID4A, ARID5A, ARL4C, ARMC7, ARRB1, ARRDC2, ARSI, ASB2, ASPNAT, ATP13A3, ATP2A3, ATP2B4, AVPI1, B2M, B3GNT5, B3GNT7, B4GALT1, BAG1, BAG3, BAG5, BAHCC1, BAIAP2, BAIAP3, BCAR1, BCL2L11, BCL3, BCL7A, BCL9L, BCOR, BHLHE40, BIK, BIN1, BMAL1, BMF, BMP6, BMP8A, BMP8B, BMPR1A, BNIP3L, BRD1, BRD3, BRD3OS, BRWD1, C14orf132, C1QTNF1, C2CD2, C3, C6orf132, CA12, CABLES1, CABLES2, CABP7, CACNA1G, CACNA1I, CALM1, CALM2, CALU, CAMK2N1, CAMKK1, CAMSAP1, CAPN2, CAPN5, CARD10, CARD9, CARHSP1, CASKIN2, CASP3, CASTOR1, CASZ1, CBFA2T3, CBX4, CCDC136, CCDC85C, CCDC88B, CCDC88C, CCN4, CCND1, CCNE1, CCSAP, CD248, CD82, CD9, CDC34, CDC42EP4, CDK5R1, CDKN1C, CDKN2AIP, CDR2L, CDX1, CEBPA, CEBPB, CEBPG, CERK, CFAP184, CHAC1, CHKA, CHRM4, CHST1, CHST15, CHST2, CHST8, CHSY1, CILP2, CKB, CLCF1, CLCN2, CLDN4, CLIC4, CLK4, CMKLR1, CNNM4, COA8, COMP, CPT1A, CPZ, CRACR2B, CRAMP1, CRB2, CREB3L3, CRISPLD2, CRKL, CSF1, CUEDC1, CX3CL1, CXCL14, CXXC5, CYGB, CYP1A1, CYP26B1, CYTH1, CYTH4, DAB2IP, DAGLA, DCUN1D2, DDX17, DENND2A, DENND3, DEPP1, DGKD, DGKE, DHRS3, DIPK1B, DLK2, DLL1, DLL4, DLX1, DLX3, DLX5, DLX6, DNMBP, DOK4, DOK7, DUSP2, DUSP7, DVL1, EBF2, EBF3, EDN2, EEF1AKMT2, EEIG1, EEPD1, EFNA2, EFNA3, EFNB1, EGR3, EHD1, ELF1, ELF3, ELFN2, ELL, ELOVL6, ENAH, ENDOD1, EPAS1, EPHA2, EPHB3, ERCC6, ERRFI1, ETS2, EVPL, F12, FAHD1, FAM167A, FAM222A, FAM43A, FAM43B, FAM78A, FBXO31, FGF18, FGF19, FGF4, FGFR3, FHDC1, FJX1, FKBP5, FOSL2, FOXC2, FOXD2, FOXJ1, FOXK1, FOXL2, FOXO1, FOXP4, FOXS1, FRMD8, FUT7, GADD45B, GALNT1, GALNT7, GATA2, GATA5, GDPD5, GFPT2, GIPC3, GLTP, GLUD1, GNG12, GPER1, GPR132, GPR20, GPRC5C, GPRIN2, GRHL1, GRPEL1, GSKIP, HAP1, HAPLN4, HASPIN, HBA1, HCN4, HEG1, HES1, HES6, HIC1, HIF1A, HMOX1, HOXA10, HOXA11, HOXA5, HOXA6, HOXA9, HOXD10, HOXD13, HOXD8, HOXD9, HPCAL1, HR, HRH3, HS6ST1, HSD11B2, HSPB7, HSPB8, ICAM1, ICAM5, ICOSLG, IDH1, IER5L, IFFO1, IFFO2, IGDCC3, IGFBP4, IHH, IL12A, IL16, IL17RB, IL4R, INHBB, INSYN1, INSYN2B, IP6K3, IQCE, IQSEC1, IQSEC3, IRF1, IRF2, IRF2BPL, IRF4, IRS2, IRX4, ISL2, ISLR2, ITGA1, ITPK1, ITPKB, ITPRIP, IVL, JADE2, JAG2, JAK1, KANK2, KBTBD11, KCNF1, KCNH2, KCNJ12, KCNK13, KCNK3, KCNK6, KCNMA1, KHK, KIAA0513, KIF1A, KIF21A, KIF21B, KIF26A, KIF3C, KLF10, KLF13, KLF3, KLF4, KLF9, KLHDC8B, KLHL21, KLHL25, KLHL26, KRT13, KSR1, LBH, LFNG, LHFPL2, LHX1, LHX2, LHX6, LMO2, LOXL4, LPCAT1, LPGAT1, LPIN1, LRIG1, LRP11, LRP8, LRRC15, LRRC32, LRRC58, LRRFIP1, LTF, LZTS1, LZTS2, MAFA, MAFB, MAP1LC3B, MAP6D1, MAPKAPK2, MAT2A, MATCAP1, MATN3, MBD4, MBP, MCFD2, MDGA1, MEDAG, MEGF9, METRNL, MFNG, MGARP, MGAT3, MIDEAS, MIDN, MIEF1, MIEF2, MINAR1, MINDY1, MKNK2, MLXIP, MMP15, MMRN2, MN1, MPC1, MRAS, MRGPRF, MRPS17, MSL1, MSX1, MT1A, MT1X, MT2A, MTHFR, MTMR10, MTSS2, MTURN, MXD3, MYBL1, MYOZ3, MYRF, N4BP3, NACC2, NANOS1, NATD1, NCOR2, NDST1, NECTIN1, NEK6, NET1, NFATC1, NFATC3, NFE2L3, NFKBIA, NFKBIE, NGF, NGFR, NHERF1, NHERF2, NINJ1, NIPAL3, NKD1, NKPD1, NKX3-1, NOL4L, NOL9, NOP14, NOTCH1, NOTUM, NPPC, NPR2, NPR3, NPTX1, NPTXR, NR2F6, NR5A1, NRARP, NRP2, NSDHL, NSG1, NT5C1A, NT5DC3, NTRK1, NUAK1, NUDT16L1, NXPH3, NYAP1, OAT, OPRL1, ORC6, OSBPL2, OSBPL3, OSR2, OVOL1, OXCT2, P2RY2, P2RY6, PADI2, PAK6, PASK, PCDH1, PCGF5, PCK1, PCYOX1, PDE2A, PDGFA, PDGFB, PDLIM4, PDXK, PDXP, PER2, PFKFB3, PFKFB4, PGF, PHC2, PHETA1, PHLDA2, PIK3R3, PIKFYVE, PIM1, PIM3, PIP5K1C, PITPNA, PITX1, PITX3, PKDCC, PLA2G15, PLAU, PLCB2, PLCXD1, PLD6, PLEKHA2, PLEKHO2, PLK5, PLXNA2, PLXND1, PMP22, PNPLA2, PNPLA3, PODXL, POGK, POGLUT2, POLR2A, PPARA, PPARGC1B, PPIF, PPP1R12B, PPP1R13B, PPP1R3C, PPP1R3G, PPP1R9B, PPP3CC, PRIMA1, PRKAG2, PRKCD, PRR35, PRR5L, PRXL2B, PTGES, PTGR3, PTMA, PTPN1, PTTG1IP, PVALEF, PWWP2A, PWWP2B, PXK, PXYLP1, RAB11FIP1, RAB11FIP2, RAB20, RAB31, RAB36, RAB40C, RAD9A, RAI1, RALB, RALGDS, RARA, RASA2, RASA3, RASD1, RASD2, RASSF2, RASSF3, RASSF4, RASSF5, RCOR1, RCOR3, RELT, RET, RFLNB, RGS10, RGS19, RGS3, RHBDL3, RHOA, RHOB, RHOBTB3, RHOQ, RHOV, RHPN2, RIN1, RIPK4, RNF141, RNF19B, RNF44, RPL7, RREB1, RRM2, RRP1B, RTL10, RTN4R, RTN4RL1, RUNX3, RWDD4, RXRA, S1PR3, SACK1G, SAP30L, SAPCD2, SATB2, SBK1, SCD, SCNN1A, SDC1, SDC3, SDC4, SEC14L2, SEMA3F, SEMA3G, SEMA4C, SEMA4D, SEMA6B, SEMA7A, SERPINA1, SERPINB9, SFRP1, SH2D3C, SH2D5, SH3BP1, SH3BP2, SH3PXD2A, SH3TC1, SHB, SHISA2, SHISAL1, SHOX, SIK1, SIRT7, SIX1, SIX2, SKI, SLBP, SLC10A3, SLC17A7, SLC22A4, SLC22A5, SLC25A1, SLC25A12, SLC25A22, SLC25A42, SLC26A6, SLC2A1, SLC2A11, SLC34A2, SLC39A14, SLC43A2, SLC44A1, SLC45A4, SLC4A11, SLC5A10, SLC6A6, SLC6A8, SLC7A5, SLC7A6, SLC9A1, SLCO4A1, SMAD3, SMAD7, SMIM3, SMTNL2, SNAI1, SNAI2, SNN, SNRPD1, SNRPF, SNX33, SOCS1, SOCS3, SOX11, SOX18, SOX7, SOX8, SPACDR, SPATA13, SPATA2L, SPNS2, SPOCD1, SPON2, SPRED2, SPSB1, SPTBN1, SRRM3, SRSF8, SS18L2, SSH1, SSTR5, ST3GAL1, STAB1, STARD10, STARD5, STC1, STK11, STK24, STX1A, SUSD2, SUSD6, SYNE3, SYNGR1, SYNJ2, SYNM, SYT7, TACC1, TACC2, TADA2B, TAMALIN, TANGO2, TARS3, TAS1R1, TBX1, TBX15, TBX2, TBX21, TBX5, TBXA2R, TCF7, TCF7L2, TEX2, TFAP2C, TFCP2L1, TFDP2, TFEB, TGFA, TGFBR3, TGM2, THBD, THBS2, TIFA, TIGD3, TIMM17A, TIMP2, TLE3, TLR9, TMC6, TMEM120B, TMEM131L, TMEM50B, TMEM52, TMEM64, TMEM92, TMSB4X, TMT1B, TNFAIP2, TNFRSF11A, TNFRSF1A, TNFRSF1B, TNK2, TOB1, TOB2, TOGARAM2, TOP2A, TPPP, TPRA1, TPRG1L, TPRKB, TPRN, TRIM11, TRIM25, TRIM47, TRIM62, TRIM7, TRIM8, TSC22D3, TSEN54, TSHZ1, TSKU, TSLIG1, TSPAN14, TTC7A, TUBA4A, TUBB1, TWIST2, UAP1L1, UBA3, UBXN2A, ULBP1, ULK1, UPF1, USH1G, USP12, USP2, VASH1, VASN, VCPIP1, VEGFA, VEZF1, VSIR, VSX2, WBP4, WFIKKN2, WNT11, WNT4, WNT7B, WNT9A, YPEL2, YTHDF1, ZBTB21, ZBTB38, ZBTB42, ZBTB46, ZBTB48, ZBTB7A, ZC3H12A, ZCCHC14, ZCCHC24, ZFP36, ZFP36L2, ZMIZ1, ZMYM5, ZMYND11, ZNF174, ZNF251, ZNF267, ZNF296, ZNF354B, ZNF395, ZNF441, ZNF469
